Gene lists read by software from the paper's tables and supplementary files (Rummagene). Names were converted to human gene symbols, whatever the organism studied; row order is not kept.

Genes (11): FGFR2, GJA1, KRT1, KRT10, KRT14, KRT2, NHP2, PSEN1, PTEN, TRAPPC11, TXNRD2
Column: 41598_2023_33869_MOESM6_ESM.xlsx-HPO_1-Protein
Caption: analysis using the Human Phenotype Ontology database (Fig. 2E, Supplementary Fig. 2D; Supplementary Table **ST2d**)  Supplementary Information 6

Genes (8): KRT1, KRT10, NF2, PTEN, SDHAF2, SLC25A11, TSC2, VHL
Column: 41598_2023_33869_MOESM6_ESM.xlsx-HPO_2-Protein; 41598_2023_33869_MOESM6_ESM.xlsx-HPO_11-Protein
Caption: analysis using the Human Phenotype Ontology database (Fig. 2E, Supplementary Fig. 2D; Supplementary Table **ST2d**)  Supplementary Information 6

Genes (8): COG6, FGFR2, GJA1, KRT1, KRT10, KRT14, PTEN, TRAPPC11
Column: 41598_2023_33869_MOESM6_ESM.xlsx-HPO_3-Protein
Caption: analysis using the Human Phenotype Ontology database (Fig. 2E, Supplementary Fig. 2D; Supplementary Table **ST2d**)  Supplementary Information 6

Genes (18): AP1S1, ATP2C1, COG6, FGFR2, GJA1, INSR, KRT1, KRT10, KRT14, KRT2, NEU1, NHP2, PSEN1, PTEN, RIGI, TRAPPC11, TXNRD2, TYR
Column: 41598_2023_33869_MOESM6_ESM.xlsx-HPO_4-Protein
Caption: analysis using the Human Phenotype Ontology database (Fig. 2E, Supplementary Fig. 2D; Supplementary Table **ST2d**)  Supplementary Information 6

Genes (9): KRT1, KRT10, NF2, PTEN, SDHAF2, SLC25A11, SMAD4, TSC2, VHL
Column: 41598_2023_33869_MOESM6_ESM.xlsx-HPO_6-Protein
Caption: analysis using the Human Phenotype Ontology database (Fig. 2E, Supplementary Fig. 2D; Supplementary Table **ST2d**)  Supplementary Information 6

Genes (6): FERMT3, FGFR2, FUS, INSR, PTEN, TSC2
Column: 41598_2023_33869_MOESM6_ESM.xlsx-HPO_8-Protein
Caption: analysis using the Human Phenotype Ontology database (Fig. 2E, Supplementary Fig. 2D; Supplementary Table **ST2d**)  Supplementary Information 6

Genes (8): AP1S1, COX7B, GJA1, KCNQ2, KRT1, KRT10, KRT2, MT-CO3
Column: 41598_2023_33869_MOESM6_ESM.xlsx-HPO_9-Protein
Caption: analysis using the Human Phenotype Ontology database (Fig. 2E, Supplementary Fig. 2D; Supplementary Table **ST2d**)  Supplementary Information 6

Genes (10): AP3B1, BAZ1B, CDH11, COG6, FGFR2, GJA1, KRT14, NHP2, PTEN, SLC24A4
Column: 41598_2023_33869_MOESM6_ESM.xlsx-HPO_10-Protein
Caption: analysis using the Human Phenotype Ontology database (Fig. 2E, Supplementary Fig. 2D; Supplementary Table **ST2d**)  Supplementary Information 6

Genes (16): AP2S1, B4GAT1, BAZ1B, BUB1B, BUB3, CHRM3, DYRK1A, GRIP1, JAM3, NRIP1, PEX3, PTEN, RERE, TSC2, VHL, WDR35
Column: 41598_2023_33869_MOESM6_ESM.xlsx-HPO_12-Protein
Caption: analysis using the Human Phenotype Ontology database (Fig. 2E, Supplementary Fig. 2D; Supplementary Table **ST2d**)  Supplementary Information 6

Genes (10): BAZ1B, COG6, COX7B, FGFR2, GJA1, KRT14, PTEN, RHOA, SLC24A4, WDR35
Column: 41598_2023_33869_MOESM6_ESM.xlsx-HPO_13-Protein
Caption: analysis using the Human Phenotype Ontology database (Fig. 2E, Supplementary Fig. 2D; Supplementary Table **ST2d**)  Supplementary Information 6

Genes (23): BUB1B, CHRM3, DDX5, FUBP1, FUS, FXYD6, HNRNPK, HNRNPU, HP1BP3, MTDH, NUMA1, NXF1, PRKD3, PTEN, RPL15, RPL18, RPLP1, RPS5, RPSA, S100A16, STAT5B, TAMM41, TARDBP
Column: 41598_2023_33869_MOESM8_ESM.xlsx-NPCKOvsDEP-Gene
Caption: overlapping DEGs and DEPs, followed by PCNs from Nes-KO mice (Fig. 6C,D; Supplementary Table **ST3**)  Supplementary Information 8

Genes (61): CCDC177, CD47, CELF2, CHRM3, CPQ, CTNNBIP1, CTSF, CUX1, CXADR, CYFIP2, DCAF6, DDX5, DGLUCY, DNM3, DUS3L, EPB41L1, EPHB6, FBXO41, GMPR, GPR162, GRIP1, GRM8, GSTM1, HHAT, HIP1R, HMGA1, HS2ST1, HSPB1, INSR, LDB1, LRP11, MICOS10-NBL1, NBEA, NEGR1, NEU1, NUMA1, OXSR1, PEBP1, PGRMC2, PIP4P1, PLPPR1, PLXNA4, PTCHD4, PTEN, RIC8A, SH3RF1, SLC25A24, SLC25A29, SNTB2, SPR, SRGAP3, SSBP2, STAT5B, SYT7, TOR1AIP1, TRIQK, TXNL4A, UNC5C, VAPA, WWC2, XKR4
Column: 41598_2023_33869_MOESM8_ESM.xlsx-ASTKOvsDEP-Gene
Caption: overlapping DEGs and DEPs, followed by PCNs from Nes-KO mice (Fig. 6C,D; Supplementary Table **ST3**)  Supplementary Information 8

Genes (5): CHRM3, DDX5, NUMA1, PTEN, STAT5B
Column: 41598_2023_33869_MOESM8_ESM.xlsx-ASTKO_NPCKOvsDEP-Gene
Caption: overlapping DEGs and DEPs, followed by PCNs from Nes-KO mice (Fig. 6C,D; Supplementary Table **ST3**)  Supplementary Information 8

Genes (58): ALKBH5, ARF4, ATP2C1, CACNA2D2, CARMIL3, CCDC91, CD47, CHGB, CTNNBIP1, CXADR, DCPS, DDX5, DNM3, DTNA, DUS3L, FN3K, FUBP1, FXYD6, GABRG2, GRM8, HIP1R, HMGA1, HNRNPU, HP1BP3, INSR, KAT5, KCNC2, LMNB1, MICOS10-NBL1, MZT1, NUMA1, NXF1, OSBPL10, OXSR1, PCBP4, PLPP3, PPP2R5B, PRKD3, PSEN1, PSIP1, PTEN, PTHLH, RELN, RMDN1, RNMT, RPS5, SLC24A4, SLC6A8, SMARCC2, SSBP2, SST, STAT5B, TARDBP, TCF25, TDG, THOC5, TRIM28, UNC5C
Column: 41598_2023_33869_MOESM8_ESM.xlsx-PCNKOvsDEP-Gene
Caption: overlapping DEGs and DEPs, followed by PCNs from Nes-KO mice (Fig. 6C,D; Supplementary Table **ST3**)  Supplementary Information 8

Genes (12): DDX5, FUBP1, FXYD6, HNRNPU, HP1BP3, NUMA1, NXF1, PRKD3, PTEN, RPS5, STAT5B, TARDBP
Column: 41598_2023_33869_MOESM8_ESM.xlsx-PCNKO_NPCKOvsDEP-Gene
Caption: overlapping DEGs and DEPs, followed by PCNs from Nes-KO mice (Fig. 6C,D; Supplementary Table **ST3**)  Supplementary Information 8

Genes (17): CD47, CTNNBIP1, CXADR, DDX5, DNM3, DUS3L, GRM8, HIP1R, HMGA1, INSR, MICOS10-NBL1, NUMA1, OXSR1, PTEN, SSBP2, STAT5B, UNC5C
Column: 41598_2023_33869_MOESM8_ESM.xlsx-PCNKO_ASTKOvsDEP-Gene
Caption: overlapping DEGs and DEPs, followed by PCNs from Nes-KO mice (Fig. 6C,D; Supplementary Table **ST3**)  Supplementary Information 8

Genes (1276): AACS, AANAT, ABCA1, ABCB1, ABCB9, ABCC2, ABCC5, ABLIM1, ABLIM2, ABR, ABT1, ACBD7, ACOX3, ACTA1, ACTN1, ACTN4, ADAMTS18, ADAMTS20, ADAMTS6, ADAR, ADARB1, ADARB2, ADCY2, ADGRA2, ADGRB1, ADGRV1, AFAP1, AFAP1L2, AFF1, AFF3, AGBL1, AGBL5, AGK, AGO2, AGT, AK5, AKAP13, AKAP6, AKR7A2, AKR7A3, ALDH1A1, ALMS1, AMBRA1, AMPH, AMT, ANAPC1, ANAPC13, ANAPC4, ANKFY1, ANKRD10, ANKRD33B, ANKRD45, ANKRD55, ANKS1B, ANO4, ANTXR2, ANXA13, ANXA5, AP1G1, AP2B1, APBA1, APOC1, APOC2, APOC4, APOE, ARHGAP15, ARHGAP18, ARHGAP20, ARHGAP24, ARHGAP27, ARHGAP39, ARHGEF10L, ARHGEF11, ARHGEF12, ARHGEF3, ARID1B, ARID2, ARIH2, ARK2C, ARK2N, ARL17A, ARL17B, ARPC1A, ARPC1B, ARSB, ARSI, AS3MT, ASB4, ASCC2, ASF1B, ASIC2, ATF7IP, ATL1, ATOSA, ATP23, ATP2A2, ATP2B2, ATP6V1G2, ATP8A2, ATXN1, ATXN2L, ATXN7L2, AUTS2, AXDND1, B4GALT2, B9D1, BABAM2, BACE2, BAIAP2, BANK1, BARHL2, BBX, BCAM, BCAR3, BCAS3, BCL11A, BCL2L12, BDH1, BDNF, BEST3, BHMT2, BIN3, BIRC6, BLNK, BLOC1S2, BMP1, BMP4, BNIP1, BNIP3L, BRD3, BRWD1, BSN, BTAF1, BTBD1, BTBD7, BTN2A1, BTN2A2, BTN3A1, BTN3A2, BTRC, BUD31, BZW2, C1orf198, C2, C3orf49, C4orf51, C8B, C9orf153, CACNA1C, CACNA1D, CACNA1E, CACNA1G, CACNA1I, CACNA2D1, CACNA2D2, CACNB2, CACNG7, CADM2, CADM3, CADM4, CADPS, CALHM1, CALHM2, CALHM3, CALN1, CALU, CAMK1D, CAMK4, CAPN12, CAPN5, CAPN9, CAPZB, CARMIL1, CCDC14, CCDC146, CCDC3, CCL24, CCL25, CCL26, CCM2L, CCSER1, CCT2, CCT7, CDC14B, CDC42EP3, CDC45, CDCA7L, CDH2, CDH23, CDH4, CDH7, CDH8, CDH9, CDHR4, CDK2AP1, CDKAL1, CDKL1, CDKN2A, CDNF, CELF2, CELSR3, CENPE, CENPO, CENPV, CEP192, CEP57, CEP63, CFAP251, CFAP99, CFDP1, CHCHD6, CHD6, CHDH, CHFR, CHN2, CHP1, CHRNA3, CHRNB1, CKAP4, CLCN2, CLIC5, CLIP4, CLMN, CLN3, CLNK, CLPTM1, CLRN3, CLSTN2, CLTCL1, CMTR1, CNBD2, CNNM2, CNTN1, CNTN4, CNTN5, CNTN6, CNTNAP2, CNTNAP4, COG2, COG5, COG8, COL16A1, COL22A1, COL23A1, COL4A2, COMMD5, CORO1C, CORO2B, COX7B2, CPEB1, CPEB2, CPEB4, CPN1, CPNE3, CPSF4, CPVL, CRADD, CRHR1, CRIM1, CRISPLD1, CRTC2, CSE1L, CSMD1, CSRNP1, CSRNP3, CSTF2T, CSTPP1, CTCF, CTIF, CTNNA2, CTNNA3, CTNND1, CTNND2, CTSD, CTTNBP2, CUL9, CUX1, CWC27, CWF19L2, CX3CR1, CYB561D1, CYCS, CYP27C1, CYP7B1, CYTH3, DAB1, DAO, DAPK1, DAW1, DCAF5, DCC, DCDC2, DCLRE1C, DDN, DDX31, DEK, DENND4A, DENND5B, DENND6B, DERA, DGKI, DHRS11, DIAPH3, DIPK2A, DISC1, DLGAP2, DLL4, DMGDH, DMXL1, DMXL2, DNAH1, DNAH11, DNAH5, DNAJB4, DNAJC15, DND1, DOCK3, DOCK8, DOT1L, DPP4, DPP6, DPP8, DPYD, DSCAML1, DSP, DVL2, DYRK1A, DYSF, EBF1, ECH1, EEA1, EFL1, EFNA5, EHHADH, EIF2B5, EIF4G3, EIF5B, ELAVL2, ELMO1, ELOVL7, ELP4, EMC10, EMP2, ENAH, ENOPH1, ENOX1, ENPP4, EPB41, EPB41L5, EPHA5, EPN2, EPSTI1, ERBB3, ERBB4, ERG, ERLIN1, ESR1, ESR2, ESRRG, ETNK2, ETV5, EXD2, EXD3, EXOC4, EXT1, F13A1, FAF1, FAM107B, FAM120A, FAM131C, FAM135B, FAM177B, FAM186B, FAM193A, FAM234A, FARP1, FARSB, FAT3, FBN3, FBXL17, FBXO40, FBXW4, FDX1, FEZ1, FGD4, FGF12, FGF5, FHIP1A, FHIT, FHL3, FILIP1, FLOT1, FLOT2, FLT1, FMN2, FNBP1L, FNBP4, FNIP2, FOXN3, FOXO3, FOXO6, FOXP1, FOXP2, FRMD6, FRS2, FSHR, FSIP1, FSTL4, FSTL5, FURIN, FUT8, FXR1, GABBR2, GABRA1, GABRA2, GABRA4, GABRB1, GABRG1, GABRG2, GABRG3, GABRR1, GAD1, GALNT10, GAPVD1, GAS2, GAS2L2, GAS7, GATAD2B, GATB, GBF1, GDA, GFAP, GIGYF2, GIPC2, GJA3, GJB2, GJB6, GKAP1, GLDN, GLI3, GLIPR1, GLIS3, GMPS, GNAI1, GNAT3, GNB5, GNG2, GNGT1, GOLGA3, GOLM1, GOLT1A, GORASP2, GOSR1, GPC6, GPD2, GPM6A, GPR156, GPR176, GPR26, GPR65, GPX7, GRID2, GRIK4, GRIN2A, GRIN2B, GRIP2, GRK6, GRM3, GRM7, GRM8, GRXCR1, GSDME, GTF2E2, H2BC6, HACD2, HACD3, HARS1, HAT1, HBB, HBD, HBE1, HBEGF, HBG1, HBG2, HCRTR1, HDAC5, HDAC9, HDGFL2, HECW1, HGS, HID1, HIP1, HIRA, HIVEP1, HIVEP2, HLA-DPA1, HLA-DPB1, HLA-F, HMGA2, HMOX1, HNRNPL, HOMER2, HOOK2, HORMAD2, HP1BP3, HS6ST1, HS6ST3, HSF5, HSPA14, HSPB3, HTRA3, HTT, ID2, IDS, IFITM10, IFT81, IGF2BP1, IGF2BP2, IGF2BP3, IGF2R, IGSF1, IGSF11, IGSF9B, IHO1, IKZF4, IL27, IMMP2L, IMMT, INA, INHBC, INO80, INPP4A, IP6K1, IP6K2, IP6K3, IPO11, IQCJ, IREB2, ITIH4, ITPR3, IVD, JMJD1C, JUN, KALRN, KANSL1, KATNAL1, KATNAL2, KCNB1, KCNB2, KCNC2, KCNE4, KCNJ3, KCNJ6, KCNK10, KCNQ3, KCNQ5, KCTD2, KIAA1217, KIF16B, KIF17, KIF19, KISS1, KIT, KLC1, KLHDC4, KLHDC8B, KLHL1, KLHL2, KMT2D, KPNA3, KPNA7, KRR1, KRT28, KRT5, KRTAP10-4, KRTAP5-6, KY, L3MBTL1, LAMA2, LARGE1, LASP1, LCK, LCORL, LDB1, LGALS4, LGALS7, LGALS7B, LIMS2, LIN28B, LINGO1, LIPC, LMF1, LONRF2, LPCAT1, LRMDA, LRP1B, LRPPRC, LRRC10, LRRC14, LRRC37A2, LRRC40, LRRC4C, LRRC8D, LRRC9, LRRN2, LRRTM4, LYG2, LYL1, MACROD1, MACROD2, MAD1L1, MAGI1, MAGI3, MAML2, MAML3, MAN2A1, MAP3K5, MAP4, MAP4K5, MAP9, MAPK10, MAPK8, MAPKAP1, MAPT, MARCHF1, MAST1, MAST4, MCM9, MDFIC2, MED12L, MED26, MED27, MEF2C, MEGF10, MEIG1, METRNL, MGAT3, MGME1, MICAL2, MITF, MLANA, MMAA, MMACHC, MMP28, MOBP, MPHOSPH9, MPP2, MRC2, MRPL10, MRPL32, MRPL33, MRPL35, MRTFA, MRTO4, MSANTD1, MSH5, MSR1, MSRA, MTCH2, MTHFD1, MTMR2, MTMR4, MTMR9, MTSS1, MTUS1, MUTYH, MYBPHL, MYH11, MYH15, MYL4, MYLK, MYO16, MYO1D, MYO1H, MYO9A, MYOC, MYORG, MYT1, MYT1L, NAA35, NAALADL2, NALCN, NALF1, NAPEPLD, NAV1, NAV2, NCALD, NCAM1, NCAM2, NCAPD3, NCKAP5, NCOA1, NCOA2, NCOA5, NCOR2, NCS1, NDE1, NDST3, NDUFAF2, NDUFV2, NECTIN2, NEGR1, NET1, NETO1, NFATC2IP, NFIB, NFIX, NGEF, NICN1, NIP7, NISCH, NIT2, NKAIN2, NKAIN3, NKIRAS1, NLN, NMD3, NMNAT2, NMT2, NOL4L, NOS1, NOVA1, NPAS1, NPBWR2, NPC1, NPIPB8, NR1D2, NR5A2, NREP, NRG1, NRGN, NRIP1, NRL, NRXN1, NRXN3, NSF, NT5C2, NT5DC2, NTM, NTN1, NTNG1, NTNG2, NTRK3, NUBP1, NUDT13, NUDT7, OGA, OLAH, OLFM4, OLFML1, OPCML, OPRL1, OPTN, OR51B2, OR51B4, OR51B5, OR51B6, OR51V1, OR7C1, OSBPL7, OVOL2, PAFAH1B1, PALM, PAM, PARD3, PARP11, PARP6, PARVB, PATE3, PAX6, PBRM1, PCBP2, PCDH17, PCDH9, PCDHA1, PCDHA2, PCDHA3, PCDHA4, PCDHA5, PCDHGA1, PCDHGA10, PCDHGA11, PCDHGA12, PCDHGA2, PCDHGA3, PCDHGA4, PCDHGA5, PCDHGA6, PCDHGA7, PCDHGA8, PCDHGA9, PCDHGB1, PCDHGB2, PCDHGB3, PCDHGB4, PCDHGB5, PCDHGB6, PCDHGB7, PCDHGC3, PCDHGC4, PCDHGC5, PCGF5, PCGF6, PCK2, PCSK5, PCYOX1, PDAP1, PDCD11, PDCD4, PDE1C, PDE2A, PDE4B, PDE4D, PDE7B, PDF, PDGFRL, PDIA6, PDLIM3, PDS5B, PDXDC1, PEF1, PEX5L, PFKFB4, PGBD5, PGBDF, PHACTR3, PHF20, PHLDB2, PHLPP1, PI4K2B, PIGL, PIK3R2, PIP5K1B, PKD1L3, PKHD1, PKNOX1, PLCB1, PLCL1, PLCL2, PLCXD2, PLEKHA6, PLEKHG1, PLIN2, PLXNA2, PLXNA4, PNMA2, POFUT2, POLG, POLR1A, POLR2A, POM121, POM121C, POM121L2, POR, POU2F3, POU3F2, POU6F2, PPA2, PPARG, PPARGC1A, PPIP5K2, PPM1E, PPP3R1, PRC1, PRDM11, PRDM14, PRDM8, PREX1, PRKAR2A, PRKAR2B, PRKCB, PRKD1, PRKG1, PRMT3, PROX2, PRPF40B, PRPF6, PRR15, PRR16, PRRC2C, PRTG, PSD3, PSMA1, PSMA5, PSMD14, PTCD1, PTCD3, PTCH1, PTK7, PTPN13, PTPN14, PTPN3, PTPRD, PTPRF, PTPRJ, PTPRK, PTPRN2, PTPRO, PTPRT, PTPRU, PURG, PXDNL, QNG1, QRICH2, QTGAL, QTMAN, RAB11FIP5, RAB20, RAB21, RAB3IP, RAB5B, RABGAP1L, RAD51B, RAD51C, RAI1, RALY, RALYL, RANBP6, RAP1A, RAP1GAP, RAPGEF4, RARG, RASD2, RASL10B, RBFOX1, RBL2, RBM23, RBM25, RBM5, RBM6, RBMS1, RBMS3, RDX, RECQL4, REEP1, REEP3, RELB, RELL1, RELN, REN, RFT1, RFTN2, RGS19, RGS6, RHBDD2, RHOA, RIGI, RIMBP2, RIMS2, RMND1, RNF180, RNF182, RNF214, RNF216, RNF4, RNF43, ROBO1, ROR1, ROR2, RORA, RPA3, RPEL1, RPL15, RPL8, RPP38, RPS26, RPTOR, RRAS2, RRN3, RTF1, RTN2, RUNX1, RUNX1T1, RUNX2, RYR2, RYR3, SAMD10, SAMD13, SAMD8, SAP30L, SBF2, SCMH1, SCN2A, SCN7A, SCN9A, SDCCAG8, SEC14L1, SEH1L, SEMA3E, SEMA3F, SEMA6D, SEPTIN11, SEPTIN3, SERPINB10, SF3B1, SFMBT1, SGCZ, SH2B1, SH3RF3, SH3TC1, SHANK3, SHLD2, SHROOM3, SHTN1, SIK2, SIPA1L3, SIX3, SKA2, SKAP1, SLC17A1, SLC20A2, SLC22A23, SLC24A1, SLC24A2, SLC24A3, SLC25A12, SLC25A16, SLC2A14, SLC2A3, SLC2A8, SLC30A10, SLC35D2, SLC38A1, SLC39A8, SLC47A2, SLC4A10, SLC4A8, SLC60A1, SLC6A3, SLC7A13, SLC7A2, SLCO1B3, SLCO3A1, SLCO6A1, SLFNL1, SMAD1, SMG7, SMPD3, SMURF1, SMYD3, SNAP25, SNAP91, SND1, SNRK, SNRPE, SNTB2, SNX29, SORCS2, SORCS3, SORT1, SOX13, SOX18, SP6, SPAG16, SPATA7, SPDYE5, SPECC1, SPEG, SPHKAP, SPI1, SPMIP2, SPOCK3, SPON1, SPPL2A, SPRED1, SPRED2, SPSB1, SPZ1, SREBF2, SREK1, SREK1IP1, SRPK2, ST18, ST3GAL3, ST6GAL1, STAB1, STAG1, STAU1, STK32B, STON1-GTF2A1L, STOX1, STRN, STUM, SUCLA2, SUFU, SULT1A1, SUMF1, SUOX, SUV39H2, SVIL, SYCE1L, SYNE3, SYPL2, SYT1, SYT7, SYT8, SYT9, TAF2, TAF5, TAF8, TANK, TAOK1, TAOK2, TAOK3, TARBP1, TASOR, TBC1D16, TBC1D22A, TBC1D30, TBC1D8, TBCD, TBR1, TCEA2, TCF20, TCF4, TCF7L2, TCTA, TDRD5, TEAD1, TEK, TEKT5, TENM4, TENT5A, TERF2, TESC, TET2, TEX14, TEX26, TFAP2B, TFDP2, TGFBR2, TGFBRAP1, TGM6, THBS1, THOC7, THSD7A, THSD7B, TIAM2, TIGIT, TLCD3A, TLE3, TMBIM6, TMC1, TMED6, TMEM108, TMEM132D, TMEM161B, TMEM163, TMEM245, TMEM38B, TMOD2, TMOD3, TNFAIP8, TNNI2, TNRC6A, TNS1, TNS3, TNXB, TOM1, TOMM40, TRAIP, TRAM1, TRDN, TRIM23, TRIM37, TRIM6, TRIM6-TRIM34, TRIM67, TRIOBP, TRMO, TRPV2, TSHZ3, TSNARE1, TSPAN13, TSPAN14, TSPEAR, TTBK1, TTC21A, TTC29, TTLL11, TTLL7, TUBD1, TULP4, TUSC3, TUT4, TXNDC12, TXNL1, UBB, UBE2D3, UBE2E2, UBN1, UBOX5, UBR4, UBR5, UMAD1, UNC13B, UNC13C, UNC5C, UNC5D, UNC79, USP10, USP34, USP42, USP50, VAC14, VAMP4, VAT1L, VAV3, VGLL3, VIT, VPS33A, VPS41, VPS4A, VRK2, WDFY2, WDPCP, WDR19, WDR5, WDR55, WIPF3, WNT3, WRAP53, WRN, WWOX, WWP2, XIRP1, XPO4, ZBTB45, ZC3H7B, ZCCHC14, ZCCHC4, ZCCHC9, ZCWPW1, ZEB2, ZFC3H1, ZFHX3, ZFP57, ZFR2, ZFTRAF1, ZFYVE9, ZKSCAN5, ZMIZ2, ZMYM2, ZNF16, ZNF184, ZNF19, ZNF213, ZNF250, ZNF251, ZNF335, ZNF34, ZNF346, ZNF365, ZNF385D, ZNF394, ZNF462, ZNF512, ZNF517, ZNF536, ZNF618, ZNF638, ZNF644, ZNF7, ZNF746, ZNF750, ZNF789, ZNF799, ZNF804A, ZNF804B, ZNF823, ZNF827, ZNFX1, ZSCAN23, ZSCAN31, ZSWIM6, ZWINT
Column: 41598_2023_33869_MOESM11_ESM.csv--ST3d_GWAS_genelists
Caption: translated DEGs comprising DEGs from all neural cells that overlapped with DEPs (Supplementary Table **ST3**)  Supplementary Information 11

Genes (5): CLUH, CSF1R, RAP2B, S100A6, SEZ6L2
Column: 41598_2023_33869_MOESM9_ESM.xlsx-DEPshortlistedDEGs-genelists; 41598_2023_33869_MOESM10_ESM.xlsx-DEPshortlistedDEGs-genelists
Caption: translated DEGs comprising DEGs from all neural cells that overlapped with DEPs (Supplementary Table **ST3**)  Supplementary Information 9

Genes (542): AARSD1, ABCF2-H2BK1, ABHD12, ABHD17C, ABHD3, ABI3, ACAD10, ACADVL, ACP3, ACVR1B, ADAM9, ADCY3, ADH5, ADPGK, AGTPBP1, AHCYL2, AIMP1, AK1, AKTIP, ALDH18A1, ALKBH5, ALKBH8, ALS2, AMDHD2, ANAPC7, ANXA4, AP1S1, AP3M2, APEH, APEX1, APOB, ARF4, ARFGAP3, ARHGEF5, ARL17B, ARL6IP4, ARL8B, ARMCX3, ARRB2, ARSA, ASH2L, ATIC, ATP13A1, ATP2B4, ATP2C1, ATP4A, ATXN10, ATXN2, AVEN, B4GALNT1, BAG1, BCAN, BCAT2, BCCIP, BCKDHB, BNIP3, BOLA2, BPIFA3, BRINP2, BUB1B, BUB3, C1QBP, C1QC, CACNA1C, CACNA2D1, CACNA2D2, CACYBP, CAPZA1, CARMIL1, CARMIL3, CC2D1B, CCDC134, CCDC177, CCDC47, CCDC91, CCM2, CCNT1, CD47, CD82, CD9, CDC16, CDC34, CDC50A, CDH11, CDK17, CELF2, CELSR2, CERS2, CHGB, CHMP2B, CHN1, CHRM3, CISD2, CLIC1, CLIP3, CLUH, CMPK1, CNN1, COBLL1, COG3, COG4, COL24A1, COMMD1, COMMD3, CORO7-PAM16, CPQ, CPSF4, CRTC1, CRYBB1, CSMD1, CSTB, CTNNBIP1, CTPS2, CTSF, CTTNBP2, CUL1, CUX1, CXADR, CYBC1, CYFIP2, CYP2D7, DACT2, DACT3, DCAF6, DCPS, DCTN6, DDX47, DDX5, DGLUCY, DIABLO, DMXL2, DNAJA1, DNAJB12, DNAJC24, DNLZ, DNM3, DPM3, DRG2, DRP2, DSC1, DTNA, DUS3L, DUSP3, EARS2, EIF2A, EIF3J, ELMO1, ELP3, EML2, EPB41L1, EPB41L2, EPHB6, EPS15, EPS8, ERI3, ESYT2, ETF1, EXOC1, FAH, FAM162A, FAM53C, FBXO3, FBXO41, FERRY3, FGB, FHIT, FHL1, FKBP2, FN1, FN3K, FNTA, FRS2, FSD1L, FUBP1, FUNDC2, FUS, FXR2, FXYD6, GABRG2, GALE, GALNT10, GATD1, GET4, GGACT, GIN1, GJA1, GLCE, GMPR, GNAZ, GNG12, GNG2, GNG5, GNPDA2, GOLGA8S, GOPC, GORASP2, GOSR1, GPAT3, GPM6A, GPR162, GPRASP2, GPRIN1, GRAMD1B, GRB14, GRIA2, GRIP1, GRM2, GRM8, GSN, GSTM1, GTF2F1, GTF2H2, GTPBP8, HACE1, HARS2, HAVCR2, HDGFL2, HHAT, HIP1R, HLCS, HMGA1, HMGCS1, HMGCS2, HNRNPK, HNRNPL, HNRNPU, HP1BP3, HS2ST1, HSPB1, HSPE1, IMPDH1, INSR, JCAD, KAT5, KCNC2, KCNH7, KCNJ10, KCNQ2, KLHL3, KRT1, KRT15, KRT2, KRT77, KYAT1, LAMB2, LAP3, LDB1, LIG1, LMF1, LMNB1, LRCH3, LRP11, LRRTM4, LSM12, LUZP1, MACROD2, MAGEE1, MAP1A, MAP1LC3B, MAP2K7, MAP6, MAP7D1, MAPKAPK2, MAPRE1, MAT2A, MAVS, MCEE, MED20, MEMO1, MIB2, MICOS10-NBL1, MICU3, MORN4, MPEG1, MPP1, MRM1, MRPL15, MRPL4, MRPL43, MRPS10, MRPS17, MT-CO3, MTA2, MTDH, MTMR6, MUSTN1, MVB12B, MYBL2, MYDGF, MZT1, N4BP1, NAA10, NAA25, NANP, NBEA, NCAM1, NCKAP1, NDRG3, NDUFAF8, NDUFB10, NEGR1, NEK7, NELFA, NEU1, NFIB, NIT2, NLGN4X, NPEPPS, NPTN, NR3C2, NRGN, NRIP1, NSF, NTPCR, NUCB1, NUCB2, NUMA1, NUP210, NXF1, ODR4, OSBPL10, OTUD6B, OXA1L, OXSR1, PABIR1, PACSIN1, PAPSS1, PAWR, PCBP4, PCCB, PCDHA7, PDE9A, PDK3, PDP1, PDXP, PEBP1, PET100, PFDN2, PGLS, PGM2, PGRMC2, PI4KB, PIGU, PIK3C3, PIP4P1, PITPNM2, PLA2G15, PLA2G4E, PLA2G7, PLGRKT, PLIN3, PLPBP, PLPP3, PLPPR1, PLPPR2, PLRG1, PLXNA2, PLXNA4, PMM1, PNPT1, POFUT1, POLRMT, POMGNT2, PPFIA2, PPFIA3, PPIA, PPP1R14A, PPP1R14C, PPP1R1A, PPP1R37, PPP2R5B, PRAF2, PRKAR1B, PRKD3, PRODH, PSAT1, PSEN1, PSIP1, PSMB1, PSMC2, PSMC6, PSMG1, PSPC1, PTCHD4, PTEN, PTGR3, PTHLH, PTPN3, PTS, PUS7L, R3HCC1L, RAB10, RAB15, RAB39B, RAB5A, RADIL, RALGPS1, RANBP1, RAP1GAP2, RAP2B, RAPSN, RBPJL, RELN, REV1, RGS20, RHOA, RIC8A, RIF1, RIMS2, RMDN1, RMND5A, RNF130, RNF20, RNMT, RPL15, RPL18, RPL22, RPLP1, RPS5, RPSA, RTN4IP1, RUFY1, S100A16, S100A6, SBF1, SBF2, SEC24A, SEC61A2, SEH1L, SELENOO, SELENOT, SEMA7A, SEPSECS, SEZ6L2, SH2D3C, SH3BP1, SH3RF1, SHISA6, SIPA1, SKP1, SLC14A1, SLC1A1, SLC24A4, SLC25A11, SLC25A14, SLC25A22, SLC25A24, SLC25A29, SLC25A35, SLC38A3, SLC39A12, SLC4A11, SLC6A7, SLC6A8, SMAP1, SMARCC2, SNAP25, SNAPIN, SNTB2, SNX13, SNX5, SPARCL1, SPCS2, SPEG, SPIRE1, SPR, SPRED2, SRGAP3, SRSF6, SSBP2, SST, STAT5B, STK38, SUCLG2, SYT13, SYT7, TAMM41, TARDBP, TBC1D15, TBC1D25, TBCB, TBK1, TCF25, TDG, TEFM, TEX2, THOC3, THOC5, THSD7A, TIAM1, TIMM10B, TJP1, TLN1, TMEM119, TMEM126A, TMEM160, TMEM177, TMEM62, TMEM9B, TMOD1, TMX3, TNR, TOM1L2, TOP3B, TOR1AIP1, TPK1, TRANK1, TRAP1, TRIM28, TRIM39, TRIQK, TTC39C, TTF2, TTLL12, TUBA4A, TUBB4A, TUBB4B, TUSC2, TXNL4A, TYRO3, UBAP2L, UGT1A10, UNC5C, UPF1, UQCC2, UQCC3, VAPA, VCPKMT, VHL, VMA21, WASF1, WASHC3, WDR35, WDR81, WWC2, XKR4, XKR9, YDJC, YTHDC2, ZMYM2, ZSWIM8, ZZEF1
Column: 41598_2023_33869_MOESM9_ESM.xlsx-DEP_List-Protein; 41598_2023_33869_MOESM10_ESM.xlsx-DEP_List-Protein
Caption: translated DEGs comprising DEGs from all neural cells that overlapped with DEPs (Supplementary Table **ST3**)  Supplementary Information 9

Genes (350): ABCA2, ABCC9, ABI3BP, ABL1, ABTB2, ACADVL, ACER2, ACSBG1, ADAM17, ADAP2, ADGRG1, AFF1, ALPL, ANKRD13A, ANKUB1, APLN, ARHGEF10, ARMCX5-GPRASP2, ARPC1B, ARPP21, ATP10B, ATP1A2, ATP2B4, ATP6V0A2, AXL, B2M, B3GALT5, BCAN, BEX4, BTBD17, C1QA, C1QB, C1QC, CA2, CACNG4, CAPN5, CARHSP1, CASQ2, CAV1, CCDC112, CCDC82, CD53, CD81, CD82, CDC42EP1, CDH9, CDKN2C, CERS2, CFDP1, CHADL, CHST7, CLDN11, CLIC4, CMTM5, CMTM6, CNP, CNTN2, CNTNAP3, COL11A2, COL9A3, CPM, CPOX, CRYAB, CRYBB1, CSF1R, CSRP1, CTPS2, CTSD, CTSS, CX3CR1, CYBRD1, CYP27A1, CYP51A1, DAAM2, DDIT4L, DDR1, DIP2A, DNM2, DOCK10, DRD1, EFHD1, ELOVL1, EMID1, EMILIN2, ENDOD1, ENPP2, ENTREP3, ERBB3, EVI2A, EZR, F3, FA2H, FADS1, FARP2, FCRL2, FGD6, FGFR3, FLT1, FNBP1, FOXP2, FRMD8, FRMPD1, FTH1, FXYD6, FYRD1, GAB1, GAL3ST1, GAMT, GATM, GJB1, GJC2, GLTP, GLUL, GM2A, GNA12, GNG8, GPAM, GPM6A, GPR17, GPR34, GPR37, GPRASP1, GPRC5B, GPT, GRB14, GRIN2C, GRN, GSN, GSTM2, HAPLN2, HAPLN4, HAVCR2, HEPACAM, HEXB, HIPK2, HK2, HLA-A, HRK, HSPG2, HTRA1, IFT81, IGDCC4, IGFBP2, IGSF9, INPP5D, INSC, ITGAM, ITGB4, ITGB5, ITIH5, ITPRIPL2, KCNG4, KCNJ8, KCNK13, KCNK6, KCTD12, KCTD15, KIAA0930, KIAA1143, KIF13A, KLK6, KNDC1, LAMC1, LAP3, LAPTM5, LCAT, LDLRAP1, LGALS3BP, LGALS9, LGI3, LHFPL2, LIMS2, LLGL1, LMTK1, LPAR1, LYNX1, MAG, MAL, MAP4K4, MBP, MCAM, MFGE8, MFSD2A, MGLL, MICALL1, MID1IP1, MID2, MOBP, MOG, MPEG1, MSN, MTCL2, MYO10, MYO18B, MYO1D, MYORG, MYRF, NAAA, NCALD, NCF2, NCKAP1L, NDRG1, NEFH, NEFL, NEFM, NEU4, NFASC, NHERF1, NIPAL4, NKAIN1, NKX6-2, NOL4, NOTCH1, NPC1, NPC2, NXPH3, OLIG1, OPRK1, PACS2, PADI2, PAQR7, PARVB, PBXIP1, PCBP4, PCDHGA3, PCYT2, PDE8A, PDLIM2, PHLDA3, PHLDB1, PIGA, PLD4, PLEKHB1, PLEKHG1, PLEKHH1, PLIN3, PLLP, PLOD1, PLP1, PLPPR4, PLXNB1, PLXNB3, PMP22, PNMA8C, PPP1R14A, PPP1R3C, PREX1, PRIMA1, PROB1, PRR18, PRR5L, PTEN, PTGES, PTPRF, PTPRK, PTPRZ1, PXYLP1, PYGM, QDPR, RAB31, RAB37, RALGDS, RGS5, RHOB, RHOG, RNF122, RNF227, RPRM, RPS6KL1, RSPO3, S100A6, S100B, SALL1, SCCPDH, SCD, SCN3A, SCN3B, SEC14L5, SEMA4D, SEPTIN4, SERINC5, SGMS1, SHC4, SIRT2, SLC1A3, SLC25A1, SLC25A10, SLC29A3, SLC2A1, SLC38A3, SLC45A3, SLCO1C1, SLCO2B1, SNCA, SNX33, SORBS3, SP7, SPACDR, SPEF1, SRD5A3, SSTR1, STAB1, STARD6, SULF2, SYNGR2, SYNPR, SYT16, TALDO1, TBC1D16, TF, TFCP2L1, TGFA, THEM6, TKT, TLN1, TMCC3, TMEM119, TMEM123, TMEM125, TMEM278, TMEM63A, TNS3, TP53INP2, TPRN, TREM2, TRIL, TSPAN15, TSPAN17, TSPAN2, TSPYL5, TTYH2, UBA7, UCP2, UGT8, UNC5B, UNC93B1, USP11, USP54, VSIR, VTN, VWF, WNK1, WSCD1, XIRP2, YPEL1, YPEL4, ZNF365, ZNF483, ZNF488, ZNF831
Column: 41598_2023_33869_MOESM9_ESM.xlsx-SSC_DEGs_List-Gene; 41598_2023_33869_MOESM10_ESM.xlsx-SSC_DEGs_List-Gene
Caption: translated DEGs comprising DEGs from all neural cells that overlapped with DEPs (Supplementary Table **ST3**)  Supplementary Information 9

Genes (50): AK1, ALDH18A1, BNIP3, BUB1B, CD82, CD9, CELSR2, CHRM3, CSTB, DACT3, DDX5, EPS15, FUBP1, FUS, FXYD6, GSN, HMGCS1, HNRNPK, HNRNPU, HP1BP3, KCNH7, MAP1A, MIB2, MTDH, NUCB1, NUMA1, NXF1, PACSIN1, PDK3, PLIN3, PRKAR1B, PRKD3, PTEN, RGS20, RPL15, RPL18, RPLP1, RPS5, RPSA, S100A16, SEZ6L2, SNAP25, SPEG, STAT5B, TAMM41, TARDBP, THSD7A, TMOD1, TUBA4A, TUBB4A
Column: 41598_2023_33869_MOESM9_ESM.xlsx-NPC_DEP_List-Gene; 41598_2023_33869_MOESM10_ESM.xlsx-NPC_DEP_List-Gene
Caption: translated DEGs comprising DEGs from all neural cells that overlapped with DEPs (Supplementary Table **ST3**)  Supplementary Information 9

Paper: PMC10130134 (part 1 of 2)
